Paper: PMC8474405 (part 1 of 11)
Gene lists read by software from the paper's tables and supplementary files (Rummagene). Names were converted to human gene symbols, whatever the organism studied; row order is not kept.

Column: mmc17.xlsx-Sheet1-Site
Caption: T cell-inflamed GEP Scores in SCLC
Genes (29): OAZ1, CXCR6, TBC1D10B, TBP, STAT1, CXCL9, CD276, HLA-DRB1, SDHA, ABCF1, TIGIT, CD8A, LAG3, ZBTB34, NKG7, PSMB10, UBB, PDCD1LG2, G6PD, POLR2A, CCL5, STK11IP, CMKLR1, CD274, HLA-E, IDO1, CD27, NRDE2, HLA-DQA1

Column: mmc12.xlsx-Wnt_genes-Canonical_Wnt_genes_from_Wagner_et_al
Caption: Predicted Driver Mutations in Wnt Signaling
Genes (200): PSMC3, PPP2R1B, KREMEN2, PPP2R5C, CTNNB1, H2BC9, FZD6, H2BC3, LEO1, XIAP, H3C15, H2BC26, PSME3, PSMF1, WNT3, PIP5K1B, CREBBP, RPS27A, UBC, SOX3, PSMD12, AKT2, USP8, PSMB3, PPP2R1A, YWHAZ, TNKS, PSMA1, LGR6, PSMA5, ZNRF3, PSMB10, HDAC1, WNT4, RYK, CSNK2A2, PSMD2, H2BC13, TCF4, TNKS2, BTRC, CBY1, KLHL12, UBB, HECW1, CSNK1G2, PSMC5, DKK4, TLE1, TLE2, TCF7L2, PSMB2, CAV1, H2AC18, PSMC6, RSPO2, PSMD3, SOX9, CTNNBIP1, CXXC4, SOX17, WNT5A, H2BC14, CDC73, SRY, XPO1, H2BC11, H2BC1, PSMD7, LRP6, PPP2CA, RSPO3, LGR5, FRAT1, FZD8, RBX1, PSMB5, DKK2, PSMC2, CHD8, UBA52, PSMA3, CSNK2A1, PSMB9, PSME4, PSMD13, RBBP5, PPP2R5A, CTBP1, CCDC88C, AKT1, MEN1, BCL9L, H3C1, WNT3A, PSMA7, DVL2, RNF43, H2AC20, H2AC14, PSMB11, LEF1, SFRP2, H2BC12L, FRAT2, LRP5, PSMB4, PSMD10, PSMD8, PSME2, RNF146, USP34, EP300, SMURF2, PSMB1, SOX2, CUL3, KMT2D, TLE4, PYGO1, SMARCA4, H3-3A, PYGO2, PSMC4, FZD2, SFRP1, PSMB7, APC, PSME1, DVL1, FZD4, PPP2R5D, WNT8B, KAT5, PSMD14, H2AC7, PSMD9, WNT9A, H2AB1, PSMD11, SOX13, PSMD4, PSMA4, DACT1, PSMB6, WNT1, PSMD6, H2AC4, DKK1, H2AZ1, H2AX, CSNK2B, SOX7, LGR4, PPP2R5E, FZD1, MYC, TCF7, H2BC5, FZD5, SOX4, TRRAP, PSMA2, KREMEN1, DVL3, AMER1, WNT8A, RSPO1, H2BC15, H2BC21, ASH2L, H4C1, SOST, BCL9, PPP2R5B, SOX6, PSMD1, TLE3, PSMA8, H2AZ2, PPP2CB, H2BC17, RUVBL1, GSK3B, H2AC6, RSPO4, AXIN2, H3-4, H2BC12, H2AJ, CSNK1E, TCF7L1, CSNK1A1, PSMD5, TERT, PSMA6, AXIN1, WIF1, PSMB8, PSMC1

Column: mmc12.xlsx-Wnt_gene_mutations_in_SCLC-Sample_labeled_in_Red_Pre-treatment_biopsy_sample
Caption: Predicted Driver Mutations in Wnt Signaling
Genes (18): AMER1, TNKS2, XPO1, XIAP, SOX17, PPP2R1B, SOST, FZD2, TRRAP, LGR5, PSMC1, UBB, DACT1, AXIN1, CREBBP, DVL1, USP8, UBC

Column: mmc13.xlsx-SCLC_1_ordered_mutations-Unnamed_21
Caption: Ordered Mutations, CNVs and Signatures by Phylogeny
Genes (1266): GALNTL6, GPC5, NCAM1, USP14, F13A1, ERC1, GGT5, NKX6-1, PRSS23, CDH16, PLD1, CST9, KMT5C, SEPHS1, ARHGAP36, OR52B6, B3GALT5, ZNRF3, UTP6, TOX2, FGL2, ABCA13, SGSM2, CEL, ILRUN, LMO7, CACNA1H, SCG3, MTCL3, TYK2, TP53, ADAP1, APPBP2, EML6, OPN1LW, IL36G, ZPLD1, KCNC2, MAMLD1, LONRF3, SLC25A31, SEC16B, ZNF614, CES1, ABCF2, SIMC1, TYW1B, COL16A1, RP1, TPSG1, PREX1, GBE1, ADGRE2, DYSF, DNA2, NFKBIE, SALL1, DRD5, TMPRSS9, LHX6, SRD5A3, CEACAM7, FOXD4L6, FNDC5, CFAP99, SLC4A3, FANCB, FBXO5, HPS6, OR5M8, STAT1, FOXR2, SMARCA1, SYNE3, SNTG2, PEX1, SMR3B, HNRNPL, CSMD3, FRG1, GDAP2, ATF7IP2, NLRP7, SIPA1L1, KIAA1755, KDM4D, DNAJB6, DNAH8, ZNF418, ZNF785, DYNC1H1, SPIN2B, GOLGA8H, ROS1, H2BW1, CACNA1D, STK10, MCF2, CHEK2, H4C12, RUNX1T1, PCDHA6, GRAMD1C, WT1, SPTA1, RET, PCDHA2, CNGA3, STK33, RTL5, PPFIBP1, CHERP, ARHGAP20, MAGEC1, INPP5A, GGT1, TECRL, COL18A1, HSPH1, DMD, SUSD3, KRT86, MYH10, PDK1, TFPT, ZC3H13, CGREF1, MEX3C, TMEM47, ATL2, GLT6D1, KIRREL2, APH1B, PCDHB10, OR5AC2, RPSA, ADI1, KIAA1549L, KAT6A, PLXNB2, SNRNP70, NUTM2A, LEP, HPS3, RBM33, DEFB118, ADGRD1, PCDHB9, ZNF516, SDK2, GOLGA6L4, TEX50, FBXO24, MUC19, FGF6, BLTP1, RTN4, PCDHA4, CXCR4, SNX10, ZNF573, C8orf48, SLC24A4, CRYGB, CCL25, FOXR1, PARP4, SNAP91, SASH1, KDM2B, DPP6, KY, LCP1, RERGL, CNBD2, POP1, PPP1R18, ERBIN, KCNH7, TIMCC, CCDC136, OPRM1, DEFB131A, TMX3, ZNF341, ZNF34, GLS, PPP1R1A, EMD, RIPPLY1, BHLHE41, CMPK1, SLC27A4, CRELD2, TCEANC2, IL1RAPL1, IGSF3, COL21A1, CCNG2, TRAK1, SIM2, GAB1, RPS6KA2, CYBB, PRKD1, KCTD15, TAOK1, EFHC2, TAF1, ADCY3, ZNF148, TASL, ST6GAL1, ANKRD6, KRTAP9-7, EFCAB8, USP29, TNIK, ESPN, CDH9, NR1H3, TCHH, CHD1L, SLCO1B1, WIZ, FRG2, ECM2, VPS16, RBMXL1, OR4C3, LRFN5, B4GALT2, PKHD1L1, KIF26A, DDX5, SPATA22, MOCS1, ARFGEF1, TNFAIP6, PRRT4, FAM186A, LOXHD1, ALPK1, MAP3K15, UNC13B, RIPPLY2, OR4B1, RBMX, FGD1, HP1BP3, SEMA4G, MAN2B1, ANKRD36C, CHST10, KIAA2013, NXPE4, GDA, PRSS56, KIF11, RAVER1, PRMT2IP, KMT2E, CDC42EP1, FBN2, EEF1A1, SH3KBP1, ALDH9A1, PCDHB13, CIB4, EMILIN2, OPRD1, MASTL, TRIM49C, FGB, SYNE1, UFD1, USP48, GAREM2, CEP170B, PRR23B, PANX1, SSTR1, RP1L1, DGKG, SLC38A10, NRXN3, PPP2R1B, OVOL1, FBXO21, ARMC8, OR2C3, DRD1, CNTNAP5, RASGRP2, HCRTR1, M1AP, NTRK2, OR2M2, SLC7A3, NPIPA1, TMEM145, TENT4B, ACIN1, WDR13, OR5T3, MVB12A, CHST15, NRAP, SLC40A1, TRRAP, PCNX2, AHNAK2, IL24, CMYA5, AKR1C4, ABCB11, ATN1, DCAF8, PNMA8B, GCFC2, CSH1, TNFAIP3, KIFAP3, HTR4, ITGA8, SLC9A3, TG, PRB3, SORBS1, AAK1, GUCA1C, NHSL2, AHCY, OR6C75, TENM2, DOP1B, SBNO1, FLRT2, TMEM255A, SH3PXD2B, PEX13, PROSER3, AHDC1, DAAM1, NBPF6, GSTA2, NLRP8, WDFY3, ZNF536, MACF1, SPATA31A6, CD276, PDZD2, CD7, RIMS4, SLC16A12, PSMD2, PCDHB4, APOL4, NT5C1A, SLC9C2, OR1G1, IL17RA, ZNF579, TUBB8, CELA2B, PKN1, GYG2, FMR1, TEKTIP1, TCN1, ADCY8, DDX11, SLC25A3, PRRX1, PPP1R37, ME1, ARHGAP42, ZNF521, GRIA2, RLF, UGT2A3, TRAM1, AKT1S1, CDK5RAP1, NLRP6, NETO1, NAGK, ACTA1, SLC39A8, EEA1, CNTNAP3B, USH2A, APOB, SHISA3, SPATA2L, HSPBP1, RALGAPA2, CYP11B2, L1CAM, NACAD, CDH23, OR4D10, HTR3A, TBC1D3B, DNAL1, DCANP1, FCRLA, ALDH6A1, MYH11, MDGA2, CKAP5, LARGE1, DCSTAMP, TLR7, STAB2, PITPNC1, DRD3, SPATA31C2, ZFPM2, RNF212B, COL4A5, ATP6V1E2, F9, FMNL2, ATP8B4, HUWE1, LONP1, DCC, DIPK1C, PCDH11X, TTBK2, PNRC1, ATP2B1, FAM81B, ZNF382, EPHA3, AOX1, KDM7A, CFAP251, NPIPB9, RELN, SLC5A5, ACTN1, UBXN7, PTPRZ1, AK9, SEMA6C, TSPAN12, TCF15, GGNBP2, DST, TTN, SLC8A3, AGAP5, CD34, UTP14A, PRTG, RAB4B, LYLDT1, KALRN, ADAM19, GOLGA6L2, ZC3H12B, PDE4A, DRC3, EPHA7, PHEX, ANKRD17, TCAIM, SLC4A4, GRIPAP1, SYT8, PLXNA2, HYDIN, MAST3, PLOD1, TMEM132D, ASPNAT, ANO3, R3HDML, GID4, LHCGR, LY9, LRCH3, HSP90AA1, MORF4L2, F8, ASNS, ZNF585B, WDR45, ARHGAP18, F13B, RBCK1, MXRA5, HOXB8, ROPN1L, CD99L2, OR8A1, TRPC4, MRPL10, CWH43, A2ML1, LCN6, COL6A6, ARID4A, NPY5R, PLXNA4, CFAP61, PARP14, SYTL1, QKI, MAB21L4, SP110, DELE1, KRT82, TOP3B, SLC35F3, SLC22A23, TOM1, CYGB, PABPC3, SLC23A2, ABLIM2, RNASET2, SLCO5A1, ARHGAP32, OR14C36, ITIH5, OR4X1, PTPN13, MKNK2, NUTM2G, GALNT13, PCDHB14, COG4, C8orf34, GDAP1L1, MAGI1, PEX6, KIR2DS4, ACSL6, NEK5, MYBBP1A, ST6GAL2, ABTB1, FLT3, SPATA33, PNLDC1, TUBB2A, TPBGL, UNC13C, BCR, CNNM4, GLP2R, PNPLA6, SPEF2, CHCT1, MYOZ2, FAM133A, MEGF9, PAM, FSIP2, GALNS, FGGY, PAPPA2, HEG1, PALM2AKAP2, ZMYND11, TRH, PKHD1, NOS3, TRIM10, SEC61A2, PEX11G, SLC9A6, KRTAP10-7, CTAGE15, MUC5B, ATOSA, PCDHGA3, YAF2, ALDH1L1, ATP13A1, MAFK, TRIM2, FCGBP, CYBC1, PKD1L3, GDNF, KIRREL3, LCN1, LRRC4, MRGPRE, COL6A2, ACTR3C, IL10RA, GIMAP4, UBQLN2, ZIC2, GOLGA6C, SEC14L2, LRP10, PCDH18, MBD5, SPATA31A1, SART1, TFIP11, DPY19L1, DNAH14, VIPAS39, SYMPK, TBX18, SPATA13, CHD6, SCEL, OTUD1, SEMA5A, CD19, OR2M7, CEP128, GIPC2, ULK2, SUPT6H, OPHN1, DNAAF11, SLC22A1, SNIP1, SLC9A4, SEMA4C, IPO13, DENND2A, MAST4, KNL1, MOG, SAMD9, HRK, CCAR1, ANKRD60, TRO, TBC1D8B, FOXK1, COL4A4, RORB, PDE8B, HOXA3, HHAT, VRK3, COL25A1, CARM1, UHRF1, PIP4P2, LTBP4, C19orf67, RAP1GAP, PIP5K1C, GREB1L, FAM135B, TPSB2, SYTL3, BPIFB4, ZFP92, FOXD4L5, FCN2, USP45, IHH, ZAN, HOXB1, DYNC1I1, PCDH15, METTL13, UNC5D, ATG2A, LYNX1, IWS1, MMP3, SPTAN1, PLCB4, SLC9A2, CORIN, KIF5A, DNMT3A, SEMA5B, PEG3, GATA2, TNNT2, PLXNB3, SDK1, FLG, MACO1, PHF13, FLNA, SLCO1A2, ARRDC1, DPEP3, PCDHB3, ECSCR, FOXN4, STAT5A, OR1S2, PRRC2B, ALDH5A1, IGSF21, FBLN2, COL9A1, HERC2, SAFB, CSMD1, AQR, ZNF317, HES2, OPCML, ADGRV1, ATP6V1G3, ADAMTS20, TMEM200A, DACT2, DYRK3, COL22A1, HHLA1, OR1C1, ST6GALNAC5, TSGA10, NECTIN1, KCNA2, NYAP2, GBP7, FBXO42, MAP3K7CL, KIF21B, AGRN, SIGLEC5, CSMD2, LRRK2, ZNF331, MS4A4A, SSBP2, THOP1, ZFR2, KRTAP23-1, PCDH12, LYST, NOS1, PCDHGA2, SATB2, ALPK2, PGK1, PTRH1, LALBA, CENPB, PCDHA10, POTEM, XIAP, NECTIN3, SLC22A15, KIF3A, AACS, SIRT2, EXT2, GAS1, RPS6KA1, UBE2D1, LINGO2, POLD1, ARMC6, HAMP, MUC12, LAMP2, VPS8, SPATA31D1, PPP2R2C, LRBA, TLK1, CHIC2, CAD, OR6Q1, ATPAF1, TAOK2, KSR1, AGXT, CCDC102B, BICD2, CCDC39, NUP85, SCN1A, ANK1, FCER1A, TRHDE, KDM4C, CDC14A, HTR1D, EXOG, METRN, MUC16, AKAP4, NPAP1, NEUROD4, DCAF4L2, ROR2, INTS6L, HGFAC, LIPM, ZNF362, RASA4B, LGALS9C, ATP2B2, VIT, CCDC181, GLB1L, MEFV, CBL, OBSCN, CUBN, ABLIM1, PHTF2, SUV39H1, TRPM2, MST1, TNN, TCEAL6, ADAMTS16, GZMH, APLNR, ZSCAN18, ZMYND8, CNGA1, STXBP5, IFI30, MYBPC3, TCF24, COL6A5, KCNA1, EMSY, RBFOX1, OR2M3, MALRD1, SPATA18, AMER1, CNTN4, SLCO2B1, HTR2A, HCN1, LRP1B, OR51E1, ZMYM3, ASIC5, SAMHD1, PBOV1, PHF8, CACNA1E, GRIK3, TMEM130, GPATCH2, TRMT2B, LILRA2, TSBP1, SFTPA2, GPRC6A, DAB2IP, NPIPB5, PROP1, CCDC180, NPIPB15, STK16, CATSPERD, ZCCHC12, CPNE8, KIFBP, KLHL1, MTMR1, C6, OR2B11, TOX3, SLC12A8, CACNA1F, INSL3, FOXD3, PROKR2, DCAF8L1, FARS2, PRSS41, FGD5, TEP1, MACROH2A1, ZMIZ1, NEB, VWA7, TENM1, NAP1L3, FUNDC2, CCDC7, ACAD11, KIAA0319, KAZN, SLC30A5, HCN3, RGPD4, CEP43, CAMKK1, CCDC47, BRINP3, SYCP2L, PLA2G2F, SLC46A3, CA10, TTK, TTLL11, HIVEP2, RBAK, PTGER3, SLC6A19, NPL, TBCK, PTPRO, SALL3, NSD2, USP32, THBD, DAGLA, ITGA4, LRTM3, TENM3, SMPD4, CDH19, ANKRD30B, SLITRK2, OPRPN, MAGEE2, ADAM18, TMPRSS11F, KIAA0825, DOK2, FBXO40, PCBP3, BBS7, LRP1, EDEM3, OR4A15, SAP130, ZNF468, OR11L1, CPXM2, FNDC3B, CYBA, SIRPB2, ZNF407, OR2T27, POMT1, ASH1L, CATSPER1, ACTR5, LGMN, BTF3L4, KCNAB1, PPARD, NPC1L1, ADGB, TPTE2, NFASC, AOPEP, ZIC4, SHROOM4, PADI1, PRSS37, ANK2, IP6K1, NBPF26, CDH22, ZNF234, TAC3, PEG10, AMER2, PRDM14, FRG2B, MYH8, SASH3, NKX2-4, GPR161, SIRPG, MBTPS2, NLRP2, PDE2A, CA13, NDUFS2, RMI1, PLEKHG3, ANKAR, HOXC4, GPR55, ANKRD31, ANO7, PAPOLA, SRRM1, HSP90B1, TULP4, FGD6, ITIH6, GNAO1, LMAN1L, GOLGA6B, GRIK4, PCDH7, NR0B1, EEIG1, KHDC1, ECT2, CDK5RAP3, FLNC, PRPF40B, NLRP3, DHRS12, ASB18, NOC4L, TTLL10, KNDC1, ALPP, ZNF449, TEX15, TAPBPL, ARHGEF4, FAM171B, SPATA16, LUZP1, LCORL, KCNB2, PLA2G4A, FOXJ2, PNPLA5, LRRC43, TRIM26, OSMR, NTM, LIPI, RHBDL1, PSG8, CAPN15, MFRP, VAV1, KCNH8, SLC32A1, ZSCAN5A, GOLGA6L22, OR10A2, ZDBF2, GPSM1, CRACDL, RTN2, UNC79, ARX, TMEM268, MED12L, LPIN1, MRI1, TAB2, GAL3ST3, KHDRBS1, RYR2, CELSR3, OR13C8, ARID1B, NCKAP5L, EYA1, WLS, CSPG4, COL1A2, CBY2, ZNF446, PCDHB15, RIF1, SEC14L3, PKD1L2, SLC19A2, ERC2, MED12, SYNCRIP, RPS6KA4, HSPB8, ITPR3, SDR16C5, POU2F1, TTC7A, ZNF347, ZFYVE28, PKNOX2, PXDNL, CCDC150, TRPV2, CAMK2G, CRNN, EDA2R, FRMPD1, MSI2, FMN2, CPS1, ANKK1, CEP85L, TRPV6, NUTM2B, OR2L8, TRAPPC12, LIN28B, CIT, AHNAK, PARPBP, ZNF541, HECA, PANK4, RPGR, CCDC88A, RTL3, DOCK9, PTEN, PDCD4, CFAP74, TSGA13, SPIRE1, TOPAZ1, TCF4, VASH2, GLB1L2, TMEM132E, MUC17, HRNR, NRXN2, ZNF75D, TNR, LGR5, DUSP2, NOL11, ZNF398, DYNC2H1, PAX6, PSAP, KIF7, HPX, PTK6, OTOGL, SI, PSMF1, TCAF2, LENG8, BRCA2, MDN1, SIGLEC8, TARS1, VEPH1, MAGEH1, DSC3, EGFLAM, SURF2, SAMD3, RGN, CGB5, OR5A1, CCR5, LRPPRC, KCNG1, LRRC66, MPO, HAND2, GPRC5C, CTNNA2, TPSAB1, ADAMTS19, PNMA2, STAG2, ARHGAP40, BNC2, MAGI3, NCAPG, ARHGAP6, NEK10, NLRP5, COL27A1, GTF2IRD1, MGST2, CSF2RB, ACSM2B, ABCB1, ZBTB20, PDE4DIP, TRPV5, TRMT61A, IGDCC3, ATRX, ABCG2, NKAIN2, PRR12, ZNF470, FDFT1, ZNF611, TRABD2A, ARMCX4, EYS, TENT4A, BCOR, DMGDH, SENP1, TRDMT1, FAT3, DPEP1, DNAH17, CXCL5, MAGI2, PHLDB3, PIKFYVE, PPA1, OTOF, PLEKHG4B, C5orf22, STAT5B, PTP4A1, SLC35D3, MASP1, MED16, DDX28, PRIMA1, FCGR2A, NEXMIF, TMEM215, LILRB3, FAM9A, HPS1, CWF19L2, HDAC6, ADGRA2, NEFM, TUBGCP3, AQP12B, TDG, ADCY4, PDGFD, CCL1, ITGB1BP1, TAAR2, GABRE, UTP18, WDR27, SLC44A2, CHRNG, EPX, KCNH5, PLXNA3, ARHGEF9, TWNK, AKAP13, HEPHL1, CALR3, SEC16A, FUT6, VCX3A, HACE1, USP8, JMJD1C, ADGRF1, NHS, DEFB119, SLC2A3, KIF27, VPS33A, CREBBP, PRKCZ, RNFT2, MAGED1, SLCO4A1, DSTN

Column: mmc13.xlsx-SCLC_2_ordered_mutations-Unnamed_22
Caption: Ordered Mutations, CNVs and Signatures by Phylogeny
Genes (464): PP2D1, OR2M4, NTM, NDUFB11, HIVEP2, CYP11B1, MCF2, KRTAP4-3, PCDHGA3, TOX, PCDHB13, FZD2, CYFIP1, ATP7A, NLRP2, GCSH, PHF2, KIF12, FAM114A1, PLXNA3, MUC2, SIGLEC1, ASAH2B, PRDM8, MUC19, PKDREJ, ZNF208, NTRK3, THBD, HDAC2, TRPC4, ROBO4, CYP4Z1, MEFV, PIN4, CPAMD8, ZNF716, ACCSL, MAGED1, MAGEA4, CYP7A1, DDX11, POTED, LCK, KLHL4, LCE2C, ZFHX4, ING4, PCDHB2, TRDMT1, RXFP1, ITM2A, DENND1C, CLCNKB, NUP93, LIPG, MAP10, ARHGEF26, GOLGA3, MUC17, POM121, XPO4, LRCH1, MLKL, KDM5A, RXRG, YBX3, HPS3, ENOX2, CCDC137, ZFR, GFRAL, NOS1, TM9SF1, RAB11FIP4, ANKRD30B, FCGBP, MBTPS2, PRSS3, TBC1D26, FAM47C, ALG13, POTEI, SLC17A5, UBR4, LDB1, ZFP92, PRND, FOXE1, PABIR3, HS6ST1, DDX46, HCAR2, STAU2, CNTNAP5, ZNF98, SLC9B1, FBN2, CT45A7, CDKL5, POTEJ, ZNF844, DUOXA2, FRMPD2, BNIP5, MAN2B1, STEEP1, IL1R2, RIPPLY2, GCC1, CSNK1A1, XRCC5, ETAA1, ZNF737, LCE2B, DCHS2, TRMO, CCDC86, F13B, MRGPRX3, GLCCI1, ZNF534, PORCN, CTAG2, GRIA4, PLD5, AGL, PRB1, YY2, KRTAP5-5, DEFB118, ATN1, KCNH8, PHF20L1, NACAD, LOC101059915, TSC22D3, ARFGEF2, MXRA7, GOLGA8B, KRT75, CUBN, CHRD, GM2A, FAT4, RNF113A, HPX, PKHD1, OR9A4, KCNK17, MYT1, WDR13, LRP1B, COL6A5, COL4A5, CEBPB, MUC4, PSG8, WASHC1, GPR137C, ADH4, CDK16, PACS2, JAK3, PCDHA6, HOMER2, ARG2, FGD1, RASA4B, FGFR4, ACP1, CEP170, MDC1, MOSPD2, SCNN1D, ZNF777, C1orf141, CCER2, POTEM, KRTAP5-4, SLC25A26, ANKRD36C, CYLC1, GABBR1, GOLGA6L10, CLSTN3, TPBGL, EPHA1, OTOGL, APBA1, MUCL3, METRNL, KRTAP10-6, PCDHB8, USP20, MUC12, ELOA2, AK1, CSMD2, SH3KBP1, CADPS2, OR5B3, BRINP1, CCT6B, ZC3H11A, IGSF9B, AGGF1, GSTT2B, PGR, CTNNA2, TNFSF8, OPRM1, NPIPA1, PCDHB12, MDGA2, PCGF2, EPHX4, PCDH10, AGAP4, ZMYND11, PIK3CG, UTP23, OR10G4, OTOP1, ST6GALNAC6, NRXN3, UPK3A, PQBP1, KRTAP10-7, CHN1, EBPL, YIPF1, PCLO, SERPINB8, CBX4, FER1L5, NHS, SLC8A3, BFSP2, OR2T33, NGEF, RBMXL3, FAM135B, PCDH15, ZMYM3, RNF144A, ATAD2B, AP3S1, ZNF658, NPIPB9, POLE, ARPIN, ZNF135, ZNF28, ZFP64, UCP1, BLTP1, UBC, BRWD3, FAM219B, PITX2, STYK1, SMPD4, SYNPO2, KRT6C, TPD52L3, PPEF1, CST4, DPP6, MYO5C, DSPP, APOBR, KIRREL3, USP8, ZDHHC18, AWAT2, CDIN1, ZNF419, ARMC3, NEGR1, FAM149A, EPHA10, PTGFR, PDLIM7, RIMBP3, XPO7, TARP, CYP2A13, CFAP69, USP51, PCMTD1, MST1, RFPL1, ATP2B1, PHF8, FER, ZNF787, ZNF711, RPGR, ZNF324B, NTNG2, F8, PCDHGA12, ANAPC2, IGF2, USH2A, KHSRP, ANKRD24, ALDH1A1, TCEAL5, FAM184A, PKD1L2, MAGEH1, MAP7D3, TBC1D10A, PARD3, DKK3, ZIC3, FRG2B, GAK, FMN1, DSG1, TBL1X, HERC2, MYOCD, OR2M3, TNFRSF19, ZNF92, PAK2, NPIPB11, FNDC1, SPDYE1, SLC12A7, TTN, MCHR2, ARHGEF38, ADARB2, FMR1, KMT2C, GLRA3, SLC19A1, TOP3B, PHLDB2, AHNAK, ING3, COL5A2, SCML2, FGF13, INTS4, OR14A16, GFM1, MYH6, CEP152, GGT1, RFC1, FRG1, GLIS1, ADGRA1, MICAL1, IFNA17, ASCL5, C10orf95, TRO, GYS1, VCX3B, GAD2, IL1RAPL1, ADAM2, GPAA1, STAG1, OR4L1, ADRA1D, ITIH6, ADRA1A, ISL1, GLUD2, ACSM2B, TLN1, TCEAL3, RPL10, PCDHB4, TCHH, DENND1B, TCEAL4, UQCRC2, LRRC70, SPTBN5, NHEJ1, SHANK1, PRUNE2, PRR32, CFAP47, STMN4, WASHC2C, SULT4A1, CTSK, LAMP2, SLIT1, NFYA, BCLAF3, COL5A3, KRTAP4-9, RGPD3, PREX2, KIDINS220, F5, OLFM3, SERPINI2, PRG4, TST, VSIG10, TEX2, GOLGA6L6, OR5M9, RYR2, ANAPC1, CNTNAP4, OR51V1, N4BP2L1, OR5H2, MEP1B, SPATA3, MGAM, TEKT1, ZNF536, FOLH1, PTGER3, ZNF814, KRTAP9-8, ATAD3B, ALOX15, IL33R, MTUS2, DNAJC1, AP2B1, CLCNKA, CCNB3, PC, NLRP12, ZNF501, MAML3, NBPF3, TP53, GRIK5, NFKB1, PTPRD, CGREF1, RBMX, XIRP1, BRINP2, KANSL3, PEX11A, KRTAP2-2, ALK, ZNF383, AGO2, UGCG, ITLN2, JRK, PABPC3, ZNF717, MUC16, ARHGEF3, BUB1B

Column: mmc13.xlsx-SCLC_3_ordered_mutations-Unnamed_24
Caption: Ordered Mutations, CNVs and Signatures by Phylogeny
Genes (1288): TTC27, COL18A1, TMEM184B, IFNA5, ZNF770, ZNF711, FAM78B, FOXQ1, TACC3, PLPP7, PRP4K, CSNK1A1L, RECK, ZNF862, BLTP3A, SORBS2, THBS2, FOXE1, LTV1, GRIA1, PRODH, KRT1, OR2F2, ANKS1B, STK3, GUCY2C, OR11H2, TSPAN33, IFI44, GRAMD1A, PIK3R5, SIGLEC12, MIB2, NUP214, ATAT1, ZNF814, GABRE, FOXO3, ZFAND4, TTC6, SERHL2, OBSCN, USP28, TNFRSF4, MEF2C, EPHA1, ITGA2, ARHGEF17, PPWD1, COL5A2, ZNF559, GOLGA6L6, SLC26A7, ENAM, U2AF1L4, ABHD17A, ZNF507, FAM47C, NFRKB, BANK1, BMP3, SOX17, NTRK2, PICALM, PCDHA7, PAX4, CNOT1, ADAMTSL1, CNOT10, TCAF2, ZMYM5, ARAP1, DENND6B, CUBN, STK39, KCTD1, KANK1, KRT17, DHX57, FABP1, OR2M4, AHNAK2, PLEKHM1, GOLGA3, HAO1, HDC, PRKDC, DOC2A, SUCLG1, CCN2, NPIPB5, SLC8B1, OR2AK2, GOLGA8J, IFNA17, RRBP1, DOCK4, DRC1, MCF2, CGREF1, OR6C65, TRPC5, ITGAE, CLRN3, CSMD3, TSKS, SLC19A1, ACR, HMCN1, CHRM2, OR8B3, CYP4F8, PCDHGB3, CDH23, TMEM132D, CLDN5, XPO1, PLSCR1, TUSC1, EXOC3L2, HRCT1, GPATCH2, NFU1, DCHS2, NCOR2, POTEF, TMPRSS13, PIF1, TIGD4, FBN1, ARHGEF9, MYEOV, SPEN, MUC17, GPATCH2L, SLC7A1, COL24A1, SPATA13, SRC, TNC, TRDN, MICU1, OR5W2, SCN5A, CSMD2, ZNF219, JAKMIP3, SVOPL, CLEC18C, TMTC4, FLNB, OVCH2, PPFIBP2, DTHD1, TMC1, COL5A3, ENO4, BFSP2, MAGED1, TMPRSS15, OPN3, NECAB1, DCAF4L1, BLTP1, UMOD, SKI, ABL1, GRM1, KCNA5, PLCB1, NIPBL, SYCP2, CCDC141, SPAG16, N4BP1, BBS7, SERPINI2, SCN2A, UBR4, ATP8B4, CPXM1, EXOC3L1, GNA15, SYNE1, CCDC27, GDF6, UTP11, YAP1, AGAP4, SFMBT2, SAMD14, OR5H6, RAPGEF2, PTPN2, FMN2, DVL1, CCR2, POLR2J2, LGALS9B, SLC2A3, FBXO30, DACT2, ZNF691, REG3A, TBX21, SPMIP3, NUP155, SPIDR, LTK, HERC4, SLC11A1, PACRGL, PCDHB4, CCDC188, CACNB2, TRIM62, ANO3, SIK3, UNKL, TMEM145, PRSS1, GK5, UTY, PLEKHH3, CTAGE6, POTEH, PCLO, LRRIQ1, HRG, NPNT, POTEE, IFT140, HGF, EPHA7, KRTAP9-7, NFYB, PRSS22, ABTB2, NRXN1, ADAM21, EML2, SH2B2, CWF19L2, FAT4, OR2T4, TAP2, XPO4, TEX15, OR10G4, INCENP, SLC38A6, STON2, FRMD4A, RIPOR2, MYLK, RGS3, SPEF2, CFAP61, PCDHA2, CLCN5, TBC1D31, NPAP1, MAST2, TNXB, KIF16B, CNTNAP3, ANHX, KCNE1, ULK4, ROPN1, KIF26A, CYRIB, USP43, SLC39A5, FSHR, SLC9A9, ADGRG4, PAK2, ZNF99, OR5M10, RNF166, TAAR2, LRFN2, HYDIN, FMO1, KREMEN1, SPON2, EYS, FLT1, PXDNL, MINPP1, VGLL2, LDHB, EML5, ADIPOR2, CUX1, TLR3, OR5AC2, FOXO1, ITM2A, GNL1, C9orf43, GDPD3, PAPPA2, CCDC91, HECTD3, OR2T2, ITPKC, PAH, OR8K5, ERP27, IRF5, ALPK1, WASHC5, EXOC1, TATDN3, SIMC1, PDZD11, ITGB3BP, DMD, PPIAL4G, CHD1, CEP170, SNRPB, CSF3R, C19orf47, NUTM2A, FOXD4L3, DNM3, NPHP4, PARG, NEUROG3, BARD1, PLEKHH2, TSNARE1, IQSEC2, RTL3, PACRG, ASTE1, SLC35G5, CEP72, VCAN, B4GALT6, EXOG, SHQ1, PPP1R26, ZNF391, HIC2, MAP3K15, MGMT, POTEM, CPNE4, GRIP2, MICA, ZNF716, GLYAT, HEPH, VWA5B1, PTH, SLC22A8, CCNY, ADAMTS19, CHERP, TRAT1, OLFM1, LCN1, QKI, TP53, EEF2K, OR10G9, SNAP91, SLC13A4, ARMC5, GPR149, SPATA3, ANO6, ANKRD42, MLF1, KPNA1, CCDC40, NCOA3, FAM124B, OR13C2, TRPM2, DYTN, GBA3, TENT4B, CTNNA3, HTR7, RASSF6, L3MBTL3, EFHD1, CHRM1, MUC1, AXDND1, CBLL1, PCGF2, AFF4, CACNA1S, DHTKD1, RPL37A, GOLGA8K, CLBA1, KRTAP13-2, OR6C74, SRCAP, CXCR4, SH2B1, CCNB3, VPS13B, SLC15A4, DYRK2, RABGAP1L, TAB1, TMEM160, TPST2, MAF, MYH14, ROCK1, SURF1, FRG1, TDG, OR7A5, ATN1, LRRC37A3, RASA2, GOLGA6L4, DLL4, KAT6A, TCF3, ZNF28, FLG, GOLGA6L22, UGGT2, BCAM, DOCK10, AOX1, SCAF11, RGPD1, OTUD3, ERAP1, IWS1, CDKN1A, MYOC, VSTM1, MUC4, ESCO2, ZXDB, ABCA13, MUC20, DLGAP2, PIK3CG, SPATA31A3, ERBB4, GPI, IGSF9B, MAP2K1, AKAP6, TFAP2E, CYTL1, CLDN2, FEZ2, TLE2, RNF17, OR5K3, CD300LB, TREH, FSCN2, ADGRF1, CNOT11, CARM1, ZCCHC4, CST4, RNF145, NGLY1, KRTAP5-10, SP9, TPPP, PIEZO1, FAM90A1, NOS3, TBKBP1, ADAD2, GLIPR1L2, RASGEF1A, FSIP2, ARMC2, FRMD3, ANKRD33, CALN1, EFR3A, DDX25, OR10J1, DPYD, KLHL30, LMF1, ZMYM4, SLC22A1, NEK10, ADGRL3, TRANK1, TGFA, ERC1, TMCO4, SPATS1, FAM228B, HTR6, GLB1, NPIPB15, SPHKAP, AMPD1, LEPR, NCOR1, RGSL1, WASHC1, RYR1, TBX5, PAGR1, IST1, ZFP82, RGPD3, IRX4, NEUROD6, SPG11, SAFB, DUSP19, FNDC4, YWHAZ, BEST1, OR5H1, LSM10, IGSF22, SPTAN1, DTNA, ARHGAP4, TUBA3C, GABRB3, ANKAR, C2CD3, ZNF462, PCDH10, POU3F4, TEAD4, HTRA4, ZXDC, UNC93A, CIT, CD86, OPRL1, ANKRD36, ZBTB7C, DZANK1, FXYD3, COL14A1, FANCD2, EIF4E2, CDH3, PUF60, NLN, APH1B, DAAM2, TNKS2, HHATL, MAML1, SYT6, KDM3B, CDH19, OR51A2, FAM234B, PEAK1, RAI1, SART1, RO60, DRC10, MIA3, RIMBP3, RIMS3, DSG4, MYT1L, FCN3, PLSCR5, MYF5, ANKRD30A, CFAP57, NYAP1, MEFV, DDRGK1, CCNT1, ZNF524, FURIN, DDX53, UBC, FARP2, CYYR1, FBXO42, FAM47B, FCRL3, MAGI3, MTHFD1L, PCDHB13, RPS12, NISCH, MAPK6, CRHBP, CSN3, EVL, MUC19, PTPRN, RYR2, LRR1, SIPA1L3, IRF8, CTSW, MYO5B, POLI, OR14A16, C15orf40, PRKCB, ADARB2, ZNF25, FNDC3B, KIAA2012, WWC1, YES1, FBXL17, DHRS1, SCAMP3, ANKRD6, ZNF274, OAS2, MAP3K9, OR11H1, GAGE1, AJUBA, DIO2, SHISA3, LGALS14, NRG1, ZNF804A, ABCA8, KIF1C, OFD1, HS3ST3A1, DNMT3B, VWC2L, PRKCE, MOCOS, CNR1, NSL1, PKHD1, CCDC137, RPTOR, DYNLRB1, SPPL3, LRGUK, MAP3K19, BRF2, RPGR, MYH2, IFNA4, GOLGA8N, ARFGAP3, TIMD4, UNC5A, ARMC10, GOLGA6L2, P2RX2, FAM151B, PIAS1, TSPAN3, BDKRB1, SERPINB3, LILRA4, CSDC2, COL10A1, TBX2, CRISPLD1, STK32B, MMP16, PIK3CB, SEC14L6, DCN, TMEM229A, ASTN1, ZFHX4, COPRS, SLFN11, SCAI, SLC14A2, PTEN, TPTE, CCT6B, MYBBP1A, SF3B6, AMOT, ANK3, SEC24D, TANC1, FOXE3, OR12D2, PPFIA4, CRAMP1, ZSCAN20, GP1BA, RTTN, ADAMTS3, CDC42EP1, SEC16A, HRNR, MTHFSD, LRTM3, SLC15A1, KRTAP10-2, CSH1, IFT56, CACNA1H, VN1R5, GGTLC2, MYH13, PBX1, TBC1D3B, ETAA1, FCER2, B4GALNT2, GNS, GTF2F1, ATP12A, CSMD1, ZNF843, OR4K5, RBMS3, PDE1C, TSPAN1, NINJ1, SERPINA3, XIRP2, PTPRB, PCDHA5, MBP, PGR, LIN28A, PROM2, WDR81, SDK1, VWA5B2, CSPG4, GPX5, FBXO36, TRIM9, IL17D, OR2T27, IDO2, TAF15, VPS37A, RAD51AP2, COL4A2, VWDE, SGCZ, KMT2C, LINGO2, RFNG, HECTD4, CYP2A13, CEP152, HOXD8, OR6C68, MAGEB17, TBX18, TMEM170A, CCDC88A, IFNAR2, ZFYVE19, ANAPC1, SAMD5, RBM19, HYCC1, PDE6A, SIGLEC14, TTPAL, MMRN1, CFAP74, FAT3, MEP1B, OR51A4, TSBP1, SELENOM, RASGRF2, VEPH1, PLCB2, ITGAM, CLEC1A, MUC12, ERICH3, SEC22C, EPB41L3, GPR20, GRB10, PTPN3, EHMT1, SLC26A9, BNC2, CGNL1, PRAMEF4, TRAK1, RASD2, MUC16, BTBD16, AUTS2, ERVV-2, HIPK2, SORBS1, TLN2, TMPRSS6, PRX, KRT75, FAM186B, AFAP1L2, MTARC2, TCN1, GINM1, OR1S2, KLRC2, CDH11, GOLGA6L10, SCN3A, OR5D14, SEC22B, GCC2, PPHLN1, LRP1B, KLF8, OTOGL, JKAMP, HCRTR2, C12orf43, CREG1, MAPK12, SMO, RNF222, MRAP, OR6T1, NBPF6, CES3, WDR7, NEUROD4, PNMA6A, ASAP3, GOLGA8O, MISP, L3MBTL4, PNPLA5, SIRT7, SHPRH, ZNF765, HUWE1, BRAP, RALA, SLC9A3, ZNF211, MYO7B, SETD7, OR2T35, KCND2, NOS1, AKAIN1, ITGA4, TDRD6, MACF1, ATP2C1, ACTA2, NUMBL, IL10RB, RBFOX1, EPS15L1, PNLIP, RUBCN, PDE6B, TEX50, SPG7, POTEJ, MAGEC1, CDHR4, RNF113B, FEZF2, ROS1, CEACAM1, SEC24B, ZNF875, C8orf34, ITPKB, PHF2, ZNF365, ACTRT2, BAZ2B, CENPE, UNC5B, CIB2, TBXAS1, KMT5A, CMYA5, GPR17, FOXR2, MTX1, KPNA2, IL20RA, KCNC1, LRRC43, RAB11FIP5, INTS13, UGT2B11, NCAM2, MFSD1, CYGB, SLC30A8, ATP8A1, CUL1, LRFN5, CTTNBP2, SGPL1, ELFN2, BRD7, SFTPC, ATP2A3, RASA4B, TRPA1, NPIPB4, KAZN, RPLP0, KLK11, LRRC32, EFCAB13, SP140L, FHIP2B, ITIH6, SF3B1, ATXN1, BPIFB3, ATP13A4, PRUNE2, SMG1, TRAPPC12, NPHS2, OR7D4, PCDH11Y, ADH1C, PLEC, ARHGEF4, CHST14, ADGRV1, NPHP3, SLC4A10, TMEM106A, CTAGE9, GFM2, MYOM2, PSMA1, GUCY2D, SCN10A, PIK3R4, SETD5, MAN1A1, WDFY4, CAD, NPIPB11, FIG4, SLCO2B1, KCNH7, ACKR3, NLRP3, DOCK8, SIGLEC10, SLC8A2, SOX30, WBP11, USH2A, SULF2, PCNT, STRN4, KRT7, SOST, DNAH3, ACSM2B, KRT8, FXR2, ABCC8, HSPB7, IGSF3, LINGO4, GPR108, OXCT2, PDE4DIP, KRT23, NLRP1, EPS8L1, SYT14, GNPDA2, VCF2, MYB, CPT1A, CROT, TRIO, ASIP, GRID2IP, ORM2, NBEAL1, MID1, EPS15, TBR1, NIT2, FBLN1, AK2, PFN2, GCA, OGFR, UBB, COPE, PLXNA2, GJA9, C19orf73, BET1, FAN1, RPE, SIPA1L2, PCDHGC5, NPIPA1, UAP1L1, KIAA1217, NUP50, KLHL2, LDAF1, LAMA2, SDCCAG8, GOLGA8M, ATP10A, MDH2, DDX54, HDGFL2, MPHOSPH9, NPR3, OR52E8, SMYD2, GALNT7, TNK2, FPGS, SHISAL1, PDZD2, STRIP1, ZFHX3, PIGG, TRIB3, KRTAP10-4, SLC18A3, RBMXL3, ST18, GLIS3, VWA3B, TAF1L, UGT2B17, DISP1, NOTCH2, UNC93B1, NCOA4, PRPF8, LIX1, RALY, DNMT1, CYP2C18, AP4B1, MYH8, IRS2, CD300LG, PCDHA9, PRAMEF12, CHMP7, CDK5RAP3, FOXP4, CHRM3, DHRS12, OR2C1, DET1, FN1, ZNF175, NACAD, TYRP1, HIF3A, TONSL, IRX3, SPICE1, FLVCR2, NALCN, TSLIG3A, UBFD1, ATP13A5, NAV3, POLR2J3, SPATA21, TMED5, RIPK3, PFKFB1, IFIH1, REDIC1, SYNRG, GPR75, BPTF, CFAP46, ZNF599, SAMD4A, EEF1A1, RAPGEF4, LHB, RAD54L2, VPS35L, SPDYE5, MCFD2, TRIM15, OR8K3, TBX15, PIANP, LOXL2, PPP2R1B, FCN1, ZNF771, GCC1, UBTFL1, ZNF717, PALM2AKAP2, INPP4B, IL1R2, UBE2W, COL6A5, TRPM8, CAPZA1, F13A1, GPA33, CGB7, ZDHHC13, SMC4, ATP11A, SFMBT1, BAZ1B, DNAH9, RRP7A, TRA2A, TOP2B, CRYBA2, TMEM108, SERPINE1, LILRA3, PCDH11X, OR5AN1, MYO18B, ZNF385A, LIPK, CEBPA, SLFN12L, BCL2L14, OR51G1, GPR61, CRYBG3, SFTPA2, ASGR1, AP2B1, COL12A1, DLGAP5, WIZ, CNTNAP2, PGGHG, KRT77, AMFR, OR52L1, FAM163B, ADGRG1, MAML2, EPB41L4B, PKD1, KCNA1, FGB, KRTAP5-8, NBR1, TBC1D19, C11orf96, DZIP3, AGAP5, CHRDL2, GRIA4, PDE6C, DPPA2, SLC26A6, RAPGEF1, LAMA5, PCSK6, AP1M2, CDH20, DMC1, PAPLN, MATN4, RBBP6, HCN1, CARD6, ANKRD17, TESC, USP29, UBN1, BPIFB1, TTN, BMF, FCGBP, RSRC1, YEATS2, RBM28, NUTM2G, TSPYL6, ZNF497, STAT6, ITGAX, AKR1D1, GARIN4, FAP, LARP7, RIT1, TUBGCP3, SLC35E2B, OR2T33, TTBK2, TBCEL, DDHD1, SCAND3, GOLGA6B, SALL3, TRMT9B, ATF7IP2, TRIM51, EPPK1, ABCB5, OR4A5, ZNF835, CLDN25, CLVS2, PLXNB2, GFRAL, SPEG, FGF5, DTD2, FSBP, CFAP44, SPTBN1, TMEM72, DCAF8, VPS53, ATAD2B, TRIM64B, INSL4, OR2T8, PLSCR4, SLC40A1, TRHDE, CES4A, CRAT, OPCML, NUDT16L1, SPTB, UROC1, PAK3, SYT12, HS6ST2, GALNT16, SLC17A6, TIAM2, ZBTB37, THSD1, INSC, NOX4, FEZ1, OR2M5, SIGLEC9, SIGLEC6, TRIM73, BTNL8, NPIPB6, HNRNPDL, SYPL1, ADH1B, MEI4, FPR3, SOWAHC, USF3, SNX10, GPR171

Column: mmc13.xlsx-SCLC_4_ordered_mutations-Unnamed_23
Caption: Ordered Mutations, CNVs and Signatures by Phylogeny
Genes (453): INSM1, PRKCG, PRDM6, SLC9A4, ACIN1, ALPK1, MTPAP, BIRC6, SHANK3, CCDC178, EVC2, CUX2, DENND10, FRG1, PIKFYVE, OR2T8, MEFV, MUS81, SLCO1A2, IL33R, GM2A, CKAP2, SKP2, TNFRSF19, CEP57, ATXN1L, ADAM21, CAPS2, DNA2, DSCAM, AFF3, MAPK8IP2, PARG, NPIPB15, CXADR, CDC42BPG, FAM13A, TMEM52, AGFG2, TMEM132D, PLEKHA6, OR5P2, MOB3B, TDRD5, SLC44A1, NSUN6, VCX3B, CTSA, RTP1, TONSL, ZNF845, ODF1, PRB2, ANK2, NPIPB4, NBPF6, TNRC6A, PLPP5, GPR161, PAX6, NLRP7, XRCC5, PCDH11X, ADAM28, ADGRA2, EML5, ART5, FBXL17, GOLGA6L4, KRTAP5-5, PTCH2, LIN54, WASHC2C, MON2, MUC22, OR4K15, CPZ, TRAPPC12, PCDHA13, SCN11A, RGS6, AGAP4, MUC4, POTEE, SLC16A10, KRT77, CDH11, MROH5, CCDC40, BRWD3, PCGF3, PCDHB9, FAM149A, ACSF3, HSPD1, HIVEP2, NTRK1, ESX1, SVOPL, GJB4, SORCS2, COL5A1, SKOR2, MS4A14, TUBB8, MYLK4, AKR1C2, DONSON, GID8, CYGB, RRH, ZFP36L2, TCHH, RELN, LY6G6D, PCDHB2, DSPP, MOG, PDZK1IP1, MTMR10, PCDH15, PITX2, ANKK1, ASPM, RASA4B, TRAPPC9, TGM4, MMP16, RESP18, NXPE1, MRE11, SMARCAD1, ZNF28, FUT3, CR1L, BCL11B, CD80, P2RY1, SOX30, GSAP, PRAMEF4, KHNYN, PRG4, TCF3, HK3, TTLL11, PCDHB12, TNN, KIF21A, KIF2C, RHPN2, PRB3, ZYX, ANO5, SLC6A15, GAGE2A, NOP14, MYO3A, ISL1, OR4D10, FMO1, ZNF800, REG3G, IRF2BPL, AZGP1, ACTR3B, FRMD3, NPIPB11, FBXW10B, RYR2, GPR68, ADAMTS16, MYPN, GRM1, SIGLEC1, NBPF3, SPATA31A3, DELE1, ZNF407, TRIM23, RB1CC1, EYS, NLGN2, CHD8, IRF5, NKX2-2, RFPL4A, USH2A, OR4C16, COPS4, LRCH1, NBPF4, FCGR2A, HAO2, BLTP1, FGL2, GOLGA6B, FAM13C, PNKP, BCR, SLC12A7, DPYD, NPIPB5, CYP21A2, ORAI3, DMKN, CCL11, CACNB2, MEX3C, PFN2, FAM47C, OR5AP2, ENDOD1, BRINP3, NALF1, HRNR, HTR1F, RTN4, AHNAK2, FRG2B, CCDC77, GGT1, MGAM, SDK1, BRCA2, ZDHHC13, ASH1L, ZNF10, KCNH7, ARHGEF10, PCLO, NF1, OR8G1, ABHD17A, REX1BD, DOCK10, FAM151B, SPATA31A6, AUNIP, ZNF831, TRAP1, IFT122, SEMA3E, FRG2C, CGREF1, VIT, CFAP57, ERCC4, RAB3GAP1, RASGRF1, KCNK9, TCIRG1, KLHL41, OR11H1, SECISBP2, TOP3B, IFNA4, SPATA31C1, CCT3, ZBTB44, RFC1, MAP1A, RHBDF1, MUC6, PPP4R4, CCNB3, GPR162, PTPN9, SKA3, OSMR, ITPR2, ZNF503, QKI, KPNA2, KRIT1, VASH2, OR51A4, PANX2, ECE1, MORC1, UGT2B28, DNAAF19, SEC31B, APBA1, AGAP6, HMCN2, RUFY1, MED29, HS6ST2, AK1, TSPAN19, KRTAP10-4, OR4C3, SLC35E2B, DDX19B, FBXW10, KIR2DS4, F13A1, DRICH1, KNDC1, FBN3, RAD51B, ARMC3, GDPD5, SPDYE6, PIWIL4, GSTM5, RASSF8, TC2N, ANKDD1B, GBP7, TIAM2, NCOR2, TM4SF20, SLCO1B3, EPHX1, PRSS3, KRT1, PRAMEF17, SBSN, MTMR11, MEF2C, GOLGA6L10, FAM3B, LAMB4, ZFHX4, SLC13A4, LOC102724197, RNASET2, NELL1, TRPM6, TNC, FBXL7, PDE10A, JAKMIP3, FCGR3B, ZNF681, TRPM1, NDRG1, GDA, WDR72, BCORL1, IQCB1, BHLHA9, ITGA10, SIGLEC5, AXIN1, FLNB, CRB1, PLXNA2, PPL, LPAR4, TMEM247, FBN1, VPS13A, FHOD3, UBC, CREB3L1, SLC7A14, DDX42, ADGRL3, TRIM49C, AKT1S1, OR11H2, LMF1, DAP3, TSPY1, EPHX4, PITX3, BRINP1, WASHC1, POT1, JAGN1, ZNF780A, MUC12, COPA, PRDM7, TRIM21, PPP1R26, GPR50, TP53, GOLGA8J, ANKRD17, ATXN1, CAMTA1, LRP1B, DCAF8L1, VIRMA, WEE1, USP9Y, BTN1A1, SLC50A1, USP24, ODAD2, DBNDD2, SNTB1, KLHL38, GIPC3, SCAF1, TBKBP1, PRMT2, OR2T35, AGBL4, ZNF148, CFAP74, CCT8, PCBD2, ENOX2, HTR3B, TRMT2B, TTN, SEMA3D, OR8I2, F11, KMT2D, SVIL, FSCB, FCRL2, NFE2L1, PHF2, NOTCH2, COL4A6, OTOP1, GOLGA6L6, KIF1B, PER3, PAFAH1B2, ZIC1, BACH1, HYDIN, KIAA1210, LPAR6, CDC27, MAPK1, VEGFB, FSIP2, MTCL1, GPC5, TRPC3, LRFN5, IGFN1, MACF1, DTX2, TSPY2, KCNA2, SYTL4, SINHCAF, ATP10B, SLMAP, MYO7A, FGF17, RAB11FIP1, ASTN2
